Paper: PMC10272573
Source: Rummagene, which extracts columns of genes from supplementary tables. Genes are given as human symbols even where the study used another organism, and not in the table's order.

Column: Table_3.xlsx-Sheet1-Unnamed_5
Caption: . After filtering and variant classification, 164 SNVs/indels in 78 genes were retained ( **Table S3**)  Click here for additional data file
Genes (76): MPEG1, CCND3, NOTCH1, RFTN1, OSBPL10, INO80, EIF2AK3, EBF1, IRF8, BCL7A, ETV6, NSD2, CHD1, CIITA, SETD1B, EP300, KLF2, FBXW7, H2AC11, ZFAT, H2AC17, MEF2B, PLCG1, CD83, ARID1B, H4C16, SGK1, KLHL42, ACTB, NFKBIE, IRF4, FOXO1, CREBBP, MFHAS1, ACTG1, CDC50A, SETD2, S1PR2, ARID1A, EZH2, TNFRSF14, TP53, P2RY8, UBE2A, DTX1, SEL1L3, BCL6, BTK, KMT2D, TMSB4X, PIM1, JUNB, KMT2C, MYD88, CXCR4, VMP1, CD58, MED12, BCL2, B2M, BIRC6, H1-5, H1-4, BTG2, TOX, ITPKB, POU2F2, RRAGC, H1-3, ZFP36L1, DUSP2, SOCS1, H1-2, MCL1, H2BC21, RB1
